Paper: PMC5121332
Gene lists read by software from the paper's tables and supplementary files (Rummagene). Names were converted to human gene symbols, whatever the organism studied; row order is not kept.

Column: ncomms13396-s3.xlsx-D4_up_Lmo2_bound_genes-Supplementary_data_2_4dpi_Lmo2-bound_genes_that_upregualted_at_4dpi
Caption: Supplementary Data 24dpi Lmo2-bound-genes that are up regulated at 4dpi. List of genes that are bound by Lmo2 at 4dpi and upregulated in expression at 4dpi in SLHR infected MEF
Genes (80): ADAM23, ANGPTL4, ANKRD1, ARHGEF19, ART4, ATG9B, AXIN2, BMP4, C1QTNF3, C2, CCN1, CD151, CEMIP2, CLDN4, COL1A2, CRCT1, CRELD1, CSF1, CSRP2, DTNB, EBPL, EDN1, EHD4, ELMO1, ERFE, FAM20A, FJX1, FLYWCH2, GADD45G, GCNT2, GDNF, GFI1, GJA5, GLDC, HAS2, HHEX, HTRA3, IGF1, INSC, ITGB1, KCNAB1, MGLL, NCAM1, NDRG1, NID2, NT5E, NUAK1, PACS2, PAQR7, PCOLCE2, PDLIM2, PITX2, PLAU, PLOD2, PODNL1, POP4, PRICKLE1, PSTPIP1, RASGRP3, RASL11B, RERG, RPP25, RUSC2, SDK1, SEMA5A, SORCS2, SP7, SPHK1, STARD5, TAL1, TBC1D2, TGFB2, TGFBI, TIMP3, TM4SF1, TMEM86A, TSC22D1, TUFT1, UBE2F, ZBTB8B

Column: ncomms13396-s3.xlsx-D4_up_Lmo2_bound_genes-Unnamed_6
Caption: Supplementary Data 24dpi Lmo2-bound-genes that are up regulated at 4dpi. List of genes that are bound by Lmo2 at 4dpi and upregulated in expression at 4dpi in SLHR infected MEF
Genes (55): ADAM23, ANGPTL4, ANKRD1, AXIN2, BMP4, C2, CALML5, CCN1, CD151, CEMIP2, CLDN4, COL1A2, CRELD1, CSF1, EDN1, EHD4, ELMO1, FAM20A, GADD45G, GCNT2, GDNF, GLDC, HAS2, HHEX, HTRA3, IGF1, INSC, ITGB1, KCNAB1, MGLL, NCAM1, NDRG1, NUAK1, PACS2, PAQR7, PDLIM2, PITX2, PLAU, PLOD2, PODNL1, POP4, PRICKLE1, PSTPIP1, RASGRP3, SDK1, SEMA5A, SORCS2, SPHK1, STARD5, TGFB2, TGFBI, TIMP3, TM4SF1, TSC22D1, TUFT1

Column: ncomms13396-s5.xlsx-D14_Up-Lmo2_bound-Supplementary_data_4_4dpi_Lmo2-bound_genes_that_upregulated_at_14dpi
Caption: Supplementary Data 44dpi Lmo2-bound-genes that are up regulated at 14dpi. List of genes that are bound by Lmo2 at 4dpi and upregulated in expression at 14dpi in SLHR infected MEF
Genes (60): ABI3BP, ADAM23, ADAMTS2, ARRDC3, AUTS2, BMP4, BST2, COL12A1, COL15A1, COL1A2, COL3A1, COL6A2, COL8A2, CRTAP, CYB5R2, EHBP1, FBLN1, FMOD, FOSB, GAB1, GLT8D2, IGF1, ITGBL1, ITPR1, JAZF1, KANK4, KLF2, LAMC1, LGR5, LUM, MARCKS, MEOX1, MID1, MYLK, NCALD, NFIB, NID2, NRBP2, OLFML3, PDGFRA, PLPP3, PMP22, PODN, PRELP, PRSS35, PTN, PTPRD, RERG, SEMA5A, SLIT3, SMAD5, SRPX, STARD5, TCF3, THRA, TIMP3, TMEM178A, TSPAN18, VAMP4, WNT5A

Column: ncomms13396-s5.xlsx-D14_Up-Lmo2_bound-Unnamed_6
Caption: Supplementary Data 44dpi Lmo2-bound-genes that are up regulated at 14dpi. List of genes that are bound by Lmo2 at 4dpi and upregulated in expression at 14dpi in SLHR infected MEF
Genes (40): ADAM23, ADAMTS2, ARRDC3, AUTS2, BMP4, COL12A1, COL15A1, COL1A2, COL3A1, COL8A2, CRTAP, ECRG4, EHBP1, FBLN1, FMOD, GAB1, IGF1, JAZF1, KLF2, LAMC1, LGR5, LUM, MID1, MYLK, NCALD, NFIB, PDGFRA, PLPP3, PMP22, PODN, PRELP, PTN, SEMA5A, SLIT3, SMAD5, SRPX, STARD5, TIMP3, VAMP4, WNT5A

Column: ncomms13396-s6.xlsx-D14_down-Lmo2_bound-Supplementary_data_5_4dpi_Lmo2-bound_genes_that_downregulated_at_14dpi
Caption: Supplementary Data 54dpi Lmo2-bound-genes that are down regulated at 14dpi. List of genes that are bound by Lmo2 at 4dpi and downregulated in expression at 14dpi in SLHR infected MEF
Genes (37): ACOT7, ANKRD1, AQP5, ASS1, BDNF, BMPER, CAPN2, CD151, CD44, CMTM4, DOK1, DPYSL3, DUSP1, ETS1, FEZ1, FEZ2, GADD45G, GLIPR2, GNG2, GREM1, HBEGF, IL33R, ITGA5, LRIG1, MICAL2, MSN, NOCT, NPTX2, PLAU, RBPMS2, RCAN2, RRBP1, SPP1, TBC1D2, TES, THBS1, TPD52

Column: ncomms13396-s6.xlsx-D14_down-Lmo2_bound-Unnamed_6
Caption: Supplementary Data 54dpi Lmo2-bound-genes that are down regulated at 14dpi. List of genes that are bound by Lmo2 at 4dpi and downregulated in expression at 14dpi in SLHR infected MEF
Genes (31): ANKH, ANKRD1, AQP5, ASS1, BDNF, CAPN2, CD151, CD44, DOK1, DPYSL3, DUSP1, ETS1, FEZ1, FEZ2, GADD45G, GLIPR2, GNG2, GREM1, HBEGF, IL33R, ITGA5, LRIG1, MICAL2, MSN, NPTX2, PLAU, RCAN2, SPP1, TES, THBS1, TPD52

Column: ncomms13396-s4.xlsx-D4down-4dpi_Lmo2_bound-Supplementary_data_3_4dpi_Lmo2-bound_genes_that_downregulated_at_4dpi
Caption: Supplementary Data 34dpi Lmo2-bound-genes that are down regulated at 4dpi. List of genes that are bound by Lmo2 at 4dpi and downregulated in expression at 4dpi in SLHR infected MEF
Genes (28): ABCD3, AHNAK, AKAP12, BAHCC1, BMPER, BTBD1, CCN5, CD44, CDH13, CHST2, COL15A1, CSDE1, DNAJC10, ID1, ID4, KLF4, OGT, OLFML2B, PDGFRA, PLPP3, PRELP, PRKCD, RCAN2, SCD5, TGFBR1, TRIM2, TRIM47, TWIST2

Column: ncomms13396-s4.xlsx-D4down-4dpi_Lmo2_bound-Unnamed_6
Caption: Supplementary Data 34dpi Lmo2-bound-genes that are down regulated at 4dpi. List of genes that are bound by Lmo2 at 4dpi and downregulated in expression at 4dpi in SLHR infected MEF
Genes (23): ABCD3, AKAP12, ANKH, BTBD1, CCN5, CD44, CDH13, CHST2, COL15A1, CSDE1, DNAJC10, ID1, ID4, KLF4, OGT, PDGFRA, PLPP3, PRELP, PRKCD, RCAN2, TGFBR1, TRIM2, TWIST2
